Paper: PMC4783225
Source: Rummagene, which extracts columns of genes from supplementary tables. Genes are given as human symbols even where the study used another organism, and not in the table's order.

Column: v1.xml-Table_1-Gene_ID
Genes (21): ACADVL ACAT1 ACO2 ALDH2 ATP5F1E GLUD1 GOT2 HMGCS2 IDH2 MDH2 MRPL10 NDUFA9 OGG1 OPA1 OTC OXCT1 PDHA1 PPID SDHA SKP2 SOD2
